Paper: PMC8376970
Source: Rummagene, which extracts columns of genes from supplementary tables. Genes are given as human symbols even where the study used another organism, and not in the table's order.

Column: 41598_2021_96256_MOESM1_ESM.docx-0-Gene
Caption: and a Q-Q plot of the association results are reported in Fig. 1 and **S1**  Supplementary Information
Genes (19): GPHN C4A LCN12 ATP6V1D VTI1B PLEKHA6 CYBA DHRS4L2 SCGB3A1 LY6G5B TMEM229B PIGH LY6G5C MISP3 TCF19 ACOX1 DHRS4 DAD1 DDAH2

Column: 41598_2021_96256_MOESM1_ESM.docx-1-Gene
Caption: and a Q-Q plot of the association results are reported in Fig. 1 and **S1**  Supplementary Information
Genes (7): FLT1 LY6G5B CSNK2B LY6G6F LY6G5C ABHD16A HLA-DRB5
